Paper: PMC9898503
Gene lists read by software from the paper's tables and supplementary files (Rummagene). Names were converted to human gene symbols, whatever the organism studied; row order is not kept.

Column: 42003_2023_4491_MOESM6_ESM.xlsx-Sheet1-Supplementary_Data_4_Gene_level_association_of_BCAR1_PPI_subnetwork
Caption: false discovery rate [FDR] = 1.01 × 10−3, Supplementary Data 3 and Supplementary Data **4**  Supplementary Data 4
Genes (65): ABR ARHGAP12 ARHGAP35 ARHGEF18 ASAP1 ASAP2 BCAR3 C6orf132 CAMSAP3 CARD11 CCDC6 CDC42BPB CLASP1 CLDN4 CLIC4 CLIP2 DLG5 DNM2 DNMBP EVL FAT1 FAXDC2 FGD6 FGFR1 FLNB FNBP1L GATAD2A GPC1 HES1 ITPR3 KANK1 LLGL2 LZTS2 MAP4K4 MAST2 MPZL3 MYO10 MYO9B NBEAL2 PCDHGC3 PDLIM4 PPP1R13L PREX1 RAB31 RAP1GAP2 RNF19A SBK1 SEC14L1 SEPTIN9 SH3BP4 SH3RF1 SMTN SPRED2 ST14 ST6GAL1 SVIL TACC2 TBC1D10A TBC1D9 TSPAN14 TTC7A VGLL4 WFS1 WWTR1 YAP1

Column: 42003_2023_4491_MOESM4_ESM.xlsx-S_Data1-Unnamed_5
Caption: We next evaluated the associations of reported lifespan-associated loci (Supplementary Data **2**)  Supplementary Data 2
Genes (32): ABO APOE BEND3 BSND CELSR2 CHRNA3 CHRNA5 DPP4 EBF1 EPHX2 FOXO3 FTO FURIN GRHL1 GRIK2 HP HTT IGF2R IL6 KCNK3 LPL MSANTD1 NPIPB8 PLPP3 PROX2 SEMA6D SMAD7 SNX29 TMEM18 TMTC2 TRAIP USP42
